Paper: PMC13583594
Gene lists read by software from the paper's tables and supplementary files (Rummagene). Names were converted to human gene symbols, whatever the organism studied; row order is not kept.

Column: v1.xml-Table_1-Gene
Genes (18): TBK1, TRAF3, FBXO11, FBXO17, FBXO5, IRF3, FBXO24, FBXO34, FBXO22, FBXO4, GAPDH, FBXO38, FBXO27, FBXO2, FBXO6, FBXO45, FBXO32, FBXO30
